Paper: PMC9332660
Gene lists read by software from the paper's tables and supplementary files (Rummagene). Names were converted to human gene symbols, whatever the organism studied; row order is not kept.

Column: jfda-26-01-260.nxml--No
Caption: cabinet until completely used. The details of the white rice samples are shown in **Table 1**  The origins of the 24 analyzed white rice samples from Korea and ChinaK1K2K3K4K5K6K7K8K9K10K11K12C1C2C3C4C5C6C7C8C9C10C11C12
Genes (15): C2 KRT4 C4A KRT3 KRT5 C9 C5 KRT7 C6 C3 KRT1 KRT9 KRT10 C12orf57 C7
